Paper: PMC10276052
Gene lists read by software from the paper's tables and supplementary files (Rummagene). Names were converted to human gene symbols, whatever the organism studied; row order is not kept.

Column: 41467_2023_39347_MOESM9_ESM.xlsx-FIG_6E-Figure_6E
Genes (28): MAPK3, RPS6KB1, PRKCD, SRC, AKT1, PRKG1, AKT2, MAPK1, MAPK12, RPS6KA1, EGFR, PAK1, MTOR, CAMK2B, AURKB, RPS6KA3, AKT3, VRK1, PKN1, GRK6, MAPKAPK2, RPS6KA5, DYRK2, MAPK13, PRKCB, RPS6KB2, PAK2, AURKA
